Paper: PMC5934326
Gene lists read by software from the paper's tables and supplementary files (Rummagene). Names were converted to human gene symbols, whatever the organism studied; row order is not kept.

Column: NIHMS943355-supplement-3.xlsx-Table_7-Supplementary_Table_7_Genes_significant_p_adjust_0_05_in_MAGMA_gene-wise_analyses
Caption: of methods to ascertain cases with major depression (described in detail in Table 1, **Supplementary Tables 1–3**)
Genes (152): TOPAZ1 C6orf15 HP ZCCHC7 ZDHHC5 OLFM4 ZKSCAN3 FADS1 EP300 ZSCAN23 FHIT CACNA2D1 H2AC15 PCDHA6 BTN3A3 FEN1 LPIN3 H2BC17 RBFOX1 SLC30A9 COP1 SYNE2 DLST PSORS1C1 H2AC13 BTN1A1 GRM5 PMFBP1 MEF2C PCDHA9 OR14J1 PCLO ZNF197 H2AC17 H2BC12 BOLL KLC1 ZNF184 SLC25A17 ZNF391 SIM1 BAG5 HLA-B MYO18A ZNF536 DCC ZSCAN31 CHD6 DENND1A H2BC14 H3C11 MTHFD1 PGBD1 H2BC15 SEMA6D RSRC1 TCAIM EMILIN3 BTN2A2 PXDNL SHISA9 ZSCAN16 ESR2 FADS2 ZSCAN12 CTNND1 PCDHA2 PCDHA4 ENOX1 ZNF322 DRD2 FH ZNF165 CACNA1E RAB27B ASCC3 TENM2 ABT1 BTN3A2 ZKSCAN8 PCDHA10 SOX5 RANGAP1 H3C10 PCDHA3 MED19 COA8 LIN28B HPR CHADL PAX5 TMEM258 L3MBTL2 AREL1 GRIK5 FCF1 DCDC1 BTN3A1 ZNF35 PCDHA7 CKB H4C11 PCDHA11 LRFN5 VRK2 SHOX2 PROX2 CHD7 CLP1 H2AC16 RCN1 ZKSCAN4 SLC2A9 ZNF445 KCNB1 BTN2A1 RTN1 MLF1 H1-5 SELENOH RERE H4C13 TMEM161B CDSN TCF4 PCDHA5 PCDHA1 OR2B2 TMEM106B ZSCAN9 ASTN2 PAX6 ARB2A H2BC13 H2AC14 POU5F2 ZC3H7B BEND4 H3C12 BTBD18 ZNF660 H4C12 RFTN2 ZKSCAN7 RPS6KL1 SPPL3 SORCS3 HMGN4 TMX2 NKAPL TRMT61A YLPM1

Column: NIHMS943355-supplement-3.xlsx-Table_10-Supplementary_Table_10_TWAS_FUSION_results
Caption: of methods to ascertain cases with major depression (described in detail in Table 1, **Supplementary Tables 1–3**)
Genes (17): DLST DENND1B OLFM4 DDAH2 NDUFA2 PXDNL DNAJC24 LIN28B FANCL DDX27 BEND4 CSE1L ZNF445 XPNPEP3 SLC25A17 TRMT61A SF3B1
